Gene lists read by software from the paper's tables and supplementary files (Rummagene). Names were converted to human gene symbols, whatever the organism studied; row order is not kept.

Genes (7): ABCB1, ABCC1, ABCC2, ABCC3, ABCC4, ABCC5, ABCG2
Column: ijms-22-03199.nxml--Names
Caption: substrates probably enables them to passively and effectively diffuse across membranes [27]. The substrates (**Table 1**)  Anticancer drug substrates of the ATP-Binding Cassette (ABC) transportersABCB1ABCC1ABCC2ABCC3ABCC4ABCC5ABCG2

Paper: PMC8004140
